Paper: PMC8182268
Gene lists read by software from the paper's tables and supplementary files (Rummagene). Names were converted to human gene symbols, whatever the organism studied; row order is not kept.

Column: main.nxml--Operation
Caption: prevalence of Salmonella in chicken feces and retail chicken meat samples is shown in **Table 1**  Prevalence of Salmonella isolates in broiler chicken feces and retail meat from 12 operations in South KoreaNo. of samples/farmsC1C2C3C4C5C6C7C8C9C10C11C12Total
Genes (8): C12orf57 C2 C3 C4A C5 C6 C7 C9
